Paper: PMC10145870
Source: Rummagene, which extracts columns of genes from supplementary tables. Genes are given as human symbols even where the study used another organism, and not in the table's order.

Column: ijms-24-07574.nxml--Gene
Caption: PCR primers of osteoblast-related genes were designed (**Table 1**)  Primer sequences used for quantitative polymerase chain reaction (qPCR)ENSG00000152592ENSG00000124813ENSG00000108821ENST00000231061ENSG00000162551ENSG00000167941ENSG00000134569ENSG00000162337ENSG00000070018ENSG00000113721
Genes (7): COL1A1, DMP1, RUNX2, LRP6, LRP4, HMBS, LRP5

Column: ijms-24-07574.nxml--Ensembl_Gene_ID
Genes (9): DMP1, RUNX2, PDGFRB, ALPL, SOST, LRP4, LRP6, COL1A1, LRP5
